Paper: PMC13789946
Gene lists read by software from the paper's tables and supplementary files (Rummagene). Names were converted to human gene symbols, whatever the organism studied; row order is not kept.

Column: v1.xml-TABLE_7-Biomarker
Genes (5): ACSL4, GPX4, HMGB1, IL18, RIPK3
